Paper: PMC10593358
Gene lists read by software from the paper's tables and supplementary files (Rummagene). Names were converted to human gene symbols, whatever the organism studied; row order is not kept.

Column: nihropenres-2-14542.nxml--Unnamed_0
Caption: The centrality indices for each node are reported in **Table 3**  Centrality indicesA1A2A3A4A5A6A7A8C1C2C3C4C5C6C7
Genes (8): C3, C6, TWF1, C7, C4A, C2, C5, SEMA4D
